Gene lists read by software from the paper's tables and supplementary files (Rummagene). Names were converted to human gene symbols, whatever the organism studied; row order is not kept.

Genes (7): APC, CTNNB1, FGFR2, KRAS, PIK3CA, PTEN, TP53
Column: ol-24-04-13496.nxml--Gene
Caption: and/or endometrial LBC specimens. Variants detected in ≥2 types of sample are presented in **Table II**  Variants detected in ≥2 sample types from cancer tissue sections and cervical and endometrial liquid-based cytology specimensPTENTP53PIK3CAFGFR2APCKRASCTNNB1

Paper: PMC9494621
